Gene lists read by software from the paper's tables and supplementary files (Rummagene). Names were converted to human gene symbols, whatever the organism studied; row order is not kept.

Genes (43): AR, ARNT, ATF7, CREB1, CTCF, E2F1, E2F2, EBF1, EGR1, EGR2, ELK1, ESR1, ESRRB, FEV, GABPA, GATA1, HIF1A, HINFP, HNF4A, INSM1, IRF2, JUN, MYC, MYOG, MZF1, NFE2L2, NFKB1, NR3C1, NR4A2, PAX5, PLAG1, PPARG, RELA, RORA, RXRA, SP1, SPI1, SPIB, SRF, STAT1, VDR, YY1, ZNF423
Column: fnmol-15-967472.nxml--TF_Name
Caption: ATF3FOSCTCFYY1EGR1NFYAEBF1E2F2

Genes (8): ATF3, CTCF, E2F2, EBF1, EGR1, FOS, NFYA, YY1
Column: fnmol-15-967472.nxml--Gene_symbol
Caption: ATF3FOSCTCFYY1EGR1NFYAEBF1E2F2

Paper: PMC9446241
